Source: Rummagene, which extracts columns of genes from supplementary tables. Genes are given as human symbols even where the study used another organism, and not in the table's order.

Genes (1215): ANXA2R EPHA4 KCNK15 CRACR2B CLCA2 GINS4 LNP1 LCE1F SPATA9 CDKN3 FBXO32 CCDC183 ATF3 RRM2 TNFRSF10D CRYBG1 IGFBP2 DIRAS2 SEMA3B SLC16A4 MTFR2 DLGAP5 MCTP1 TPX2 TACC3 CRYAB C1QTNF7 ABCB5 ZDHHC2 CDK1 ERMN H4C5 GALNT12 SLC45A2 C1QTNF5 PRIM1 C5AR2 ZSCAN16 ASPDH TVP23C-CDRT4 CSDC2 CCDC85B TROAP ERFE STAP2 URGCP-MRPS24 IFRD1 OXER1 ABCA6 CDCA5 SMKR1 GSTT2B NAGS APOD FAM227A OLFML2B KLF15 PSCA C12orf56 LRATD2 STON1 NFKBIZ IFITM1 FRMD4B ARHGAP20 SPINT2 MYLIP CPE HSPA2 C1orf54 CLDN4 TICRR ARMC9 UBE2C TRIM14 PNPLA7 ASAP2 KRT14 FGFBP3 HRK ANGPTL1 TRAPPC6A CALML6 PCDHA3 DPP4 CYP2J2 AMY2B MGAT5 S100A4 CKAP2L KCNQ3 TAS2R4 AKAP6 SMIM47 GPR135 CABCOCO1 GARIN1A NDRG4 C17orf114 MSC BATF2 PRPH2 KLHL24 ANKRD33B TMEM221 CCDC148 KRT19 LAT2 GALNT3 CAPN3 KCNMB4 SEMA6C TMEM100 VCAM1 RAD54L TIMP4 PCDHGB1 CD36 CRISPLD2 BEGAIN IL17RE SLC16A14 CNFN COMP CREB5 SKA3 ACTA2 ESPL1 UHRF1 NMNAT2 ADRA2A N4BP2L1 PTGS1 NPIPB2 TMOD1 DEPP1 TNFSF15 CCNB1 RIBC2 CHURC1-FNTB SPATA13 ANKRD1 NPIPB4 KBTBD8 TAS2R5 LONRF2 SPIN4 KRTAP4-7 BST2 GPAT3 PDE4C TIFA ADAMTS15 WHRN MKI67 SEMA3F ZNF185 C1QTNF6 RIN1 CRHBP MMP12 GOLGA6L10 L3MBTL1 ADGRG1 FLACC1 SAPCD2 FPR1 IFI30 WDR76 TRIM66 DPYSL4 PKN3 SGO1 DDIAS IFIT3 NUF2 PXMP2 HOXD8 PIEZO2 KAZALD1 SERF1B BDKRB1 ACER2 DOCK2 MYL5 PBK NUSAP1 GPRC5A AVIL CTNND2 PRR22 MYO15B CMPK2 KIF18A TNFAIP8 LRRTM2 PARD3B ABCA1 RAD51 LRRC15 KISS1 PRC1 GPR35 SLC16A12 LPAR3 LRGUK BLM GRID1 ARL17B ATP6V0D2 ZCWPW1 M1AP NRIP3 FANCI FAT3 HOGA1 LYZ CIT PHF19 FGF7 NTN1 RACGAP1 LMNB1 LTK ARHGAP27 ATF7-NPFF ADCY8 SNCB BIRC5 BUB1 CDH3 CFAP20DC CST1 MYL11 POC1A CXCL12 TIMP1 VPREB3 FGF14 SAMHD1 PODXL GPR85 HES4 STON1-GTF2A1L RFC3 MMP11 CENPE ICAM1 POLR2J2 AS3MT HEYL SHC2 SIK1 SLC24A3 TC2N LDB2 KIF4A MEX3A HES1 SULF2 UNC13A SHCBP1 F2RL2 RTKN2 CLIC3 GPRC5C BRME1 ARRDC4 KLHL13 CDH18 SLC22A1 OXCT2 ASIC3 C8G TOP2A ENPP2 KRT15 TM4SF1 CENPF CNTNAP2 PCSK1N BHLHE41 LRRN3 C5orf46 POLQ MEIS1 FAM162B IZUMO4 LTB4R PIP CST2 PDZD4 EFEMP1 ESM1 IFIH1 PANX2 SLC22A23 KLHL38 ORC1 PPY TNXB GPR39 PGGHG JAG2 GPR3 SAXO2 CCNB2 SLC7A5 FAP SMAD9 BMAL2 EDARADD LPAR6 TTYH2 SOX8 GDF1 CYP27B1 TSPAN7 DUSP15 DCHS1 AEBP1 OASL CENPM PRRT1 USP53 MICALL2 CORO2B HELLS KIF1A LSR PTP4A1 PTPRQ PCDHGB3 NT5C PROCR CFAP126 CCL26 PEAR1 MAP2K6 KIF22 TNFSF12-TNFSF13 PTGER3 AK4 SLC7A14 STARD5 MATN2 CBLN2 H3C10 ATAD5 TGFB2 MME H2BC5 BCAS1 FBXO36 ELMO1 B3GALT4 ITGA10 GPR137C HPSE PCDHGA4 PALD1 TBXA2R DNHD1 OMG ASPA OLFML1 PPP1R14C EXO1 NIBAN3 DRP2 NUDT1 NPIPA7 FGF5 SYNJ2BP-COX16 ARMS2 GABRE FBXO43 ELN PCDH7 H4C8 WNT16 AURKA ADAM8 NRM PRELID2 GPX3 MOXD1 SAMD10 KCND1 CEMP1 TUBB GNAI1 STXBP6 KIF2C OR1F1 NCAPH ATP1B1 MDH1B H2AC15 COL15A1 MXRA5 CCNF RAB42 SKA1 CERS1 PTCHD4 DTX3L TMC1 DLX2 MYOM2 TMCC3 SERPINF2 LONRF3 CATSPER1 CNTN3 MUC20 ATP2A1 KRTAP2-1 DOCK3 BIVM-ERCC5 SEMA3A OR10A6 SLC14A1 CCDC28B MT1E FTCD EZH2 PLCG2 ERC2 PDE1C CPB1 PKD1L2 COL11A1 LPAR2 HNRNPA1L3 TFAP2A LENG8 TNS3 SMIM43 TES RSAD2 TK1 CHRNA10 SLC25A10 ITGA11 ACAT2 LPXN APCDD1L CHRNA1 PLXDC2 IGSF10 TM4SF20 PDE1A TNNC1 SLC9B1 MEIOC COL12A1 PTGER4 PCDHA6 MMP16 PMP22 ARHGAP11A CDCA7 EME1 GLDC HSD17B2 TAC1 TOX2 MYH11 PLXDC1 KLK14 GLS SHISA2 TRIM63 GRHL3 FANCA ADGRL4 PTGER2 KCNJ6 MND1 PDE7B ZDHHC11 PSMB8 SIGLEC15 HAS2 PODN POU3F3 DEPDC1B TMT1B CDC42EP4 CHAD PIP5KL1 OCIAD2 EFHD2 NOTCH2NLC SVEP1 TXK CCDC85A OVGP1 CCNA2 KRT81 METTL27 RRAD CLEC2D MSH4 DUOXA1 CCRL2 SCHIP1 NLGN1 KIF18B PKP1 ARHGEF39 LEP HTR2A MAMSTR OMP MT1M RSPH9 HSD11B1 LMNTD1 KRT32 BUB1B SALL2 LIPT2 PLAC8L1 CPA4 JCHAIN NRCAM H2BC4 SPACDR BRSK2 RMI2 ZNF22 KRTAP21-2 PTGS2 TBX19 CD22 FNDC1 PHKG1 LIME1 SCART1 TMEM151A CFAP44 RPL39L TMEM236 CA13 PTGDS STC1 HASPIN LYPD1 SNORC CDC6 UNC5C NFIA TM7SF2 EBP PIK3IP1 MAP2 TFPI2 TOMM22 JAM2 ACAN TMEM178B CRABP2 GOLGA8O ASPNAT POLE2 DGKG CCNE2 FAM20A RAP1GAP TIPE1 ABCA9 STMN1 CENPW NPTXR HAUS7 IL15RA CTSH H4C2 H2BC18 NOS3 AP3B2 ACHE FKBP5 LCNL1 RASA4 NPHP1 TJP2 CFAP69 GINS2 BTBD19 NRAS PTPRN MMP10 NIPAL2 IGFBP5 CHAF1B DTL FBXW10B RTL9 COL16A1 ACE NACAD H4C9 SULT4A1 H2AC13 IL6 HSF4 KCNIP2 IFIT1 RAPGEF5 IFI35 FOXM1 BORA INSC DENND2A RSPO3 ATP6V1G2 LITAF LRRC37A3 B3GALT2 CDT1 GINS1 EFCAB13 TRIM9 SGK2 SLX1A IRS2 CD274 CCN4 IRF7 LMCD1 KIF20B MELK PPIL6 XRCC2 TRHDE DMTN ACOT11 ZWINT RGL3 MCM10 GUCA1B SCARA3 KCNJ12 KRTAP20-2 ADCY7 GSDMD RSPO2 HSD17B6 ALPL HMGN5 NT5E NGEF EFHD1 THBD LRRC66 SPC24 SLC29A2 SLC25A27 MARCKSL1 RGS11 RNF112 ZNF385D KRT34 ETV1 PIMREG POPDC2 TTC39A FXYD1 DRAM1 ADAMTS14 MX1 P2RY2 MEDAG SLC4A11 LAMC2 CDCA8 DCDC2 SMC4 PPP1R14A PNCK EFNA4-EFNA3 PRSS53 CCDC154 GRIN3B SMCO3 TUBA1C CH25H SNAI1 PCDHB2 OAS1 FAAH NAPSA OVCH1 TNFRSF1B SLC25A34 LOXL1 STMN2 H2BC7 GBX2 AKR1C1 GRIN2D ZNF432 PRRG4 BACH2 PRSS23 P4HA3 FRZB RAD51AP1 GBP1 SDSL TTK ADGRD1 CSTA TNFAIP3 TOR4A ANGPTL6 LAPTM5 PLEK2 TRABD2A ISG15 H2BC12L CRIP1 PLAT LZTS1 ANPEP SLC4A3 HMMR CDH10 TMEM25 GJB2 POLA2 KNTC1 KRTAP3-2 TBC1D2B ATP5MF-PTCD1 HS6ST2 INHBA PCSK9 C1QTNF3 LTF THEMIS AMT BLID COL8A1 POSTN ADIRF LY6G5B APOBEC3B SMAD6 ICAM2 PLXNC1 FES F2RL1 H2BC17 FANCD2 TMEM179 NRK C2orf69 C1QTNF2 DNAJC12 PLK1 DBF4 KLHL41 TSPAN11 FGF11 RARB ETV4 COL4A1 IFI6 CSRP3 CALCRL COL5A3 IFI44 HERC6 CLSPN VGF SEC31B BARD1 SH3BP1 ZNF730 SSC4D SLFN11 EBLN2 PTTG1 H1-4 TPD52L1 GRIA1 BCL2A1 XCR1 SCG5 AXL DDX60 PROSER2 LRRC8C CHRNA9 NEIL3 JAG1 DAPK1 OLFM2 GAL PCLAF TRIP13 EXPH5 GDF6 LYL1 KIF15 GABRB1 LOC102724428 GPD1 SACK1D CD68 SPMIP6 SCARA5 NEK2 GASK1B GDF5 ACP7 CCDC146 H2BC8 NCAPG2 ZNF724 PABPC3 PTGIR ENTPD3 SHC4 RAC2 JAKMIP3 SLC30A3 ADAMTS7 FSD1 LYPD3 HSPB6 RND2 RBL1 KNL1 FOSL1 LOXL3 SAMD11 FCGR2A RNASEH2A SORBS2 RORB SLC7A11 AURKB MCOLN3 ASB5 CDKN2C MT1X C2orf66 FAIM2 PLEKHA7 NPIPB15 AGAP5 MUC12 PRR11 PEG3 COLQ HCAR1 MCM4 KCNC3 ID1 CRISPLD1 CELF6 TCF7 GOLGA8Q FRAT1 PKMYT1 SLC40A1 PCOLCE2 ABCA13 CENPA IL21R SCN3B TUBA1B UCP2 GPSM3 THNSL2 SCG2 SELENOP CDC20 ATP8A2 GPC3 FCHO1 PILRB CCDC81 RGS16 MYO1D DMC1 PLXNA4 KRT17 SFXN2 IDNK IQGAP3 NDC80 LGMN CLEC3B ZNF383 IFNAR2-IL10RB SYT7 CFAP96 MATK CDK2 CENPU RARRES2 CORIN TMEM37 EPHB6 OSBPL6 ACVRL1 MX2 FOXL2 PLEKHH2 OVCA2 CDHR1 MRAP2 TNFRSF18 FRMD5 LCTL RGS10 FAM81A ASF1B DNM1 ANLN SLC22A14 NGFR BCO2 P2RX7 WFDC1 BFSP1 KLF4 ESCO2 SHISA9 NPAS1 EPSTI1 IL12A PDE3A SOX15 SSTR1 DOK2 SPAG5 CDCA2 C11orf87 EVI2B PRDM16 PORCN KLKB1 MAP3K7CL PSMB9 PDGFD TUBB3 CDC45 AGT EGR2 PRR5L PTN MN1 IL16 MYRIP IRAG1 HMGA1 KCNE4 APLN OAS3 GRIK4 UNC5D ZNF177 ASPM TENT5B ABCC3 FAM89A ALDH1A1 ELOVL2 KCNN4 TNFAIP6 RNFT2 DOK3 NREP OLFML2A L1CAM HHIP GDF15 CDH26 CORO1A USP18 HTR1F LAT FGL2 EXOC3L2 MROH9 CEP128 IGF2BP3 TMEM86B FBXL16 CCN5 NCAPG CCND2 ACOT12 PLAU NTRK3 UCN TENM2 PTGIS ASB16 THRB CCL2 MGP PARP9 CDCA3 PSMC3IP TGM5 ITIH5 ECM2 DEPDC1 KIF11 CENPH C2 DERPC RETREG1 PCDHB16 SAMD9 KRT16 CLEC18B PSRC1 BMP2 LY6G5C EGR3 SYTL2 GAD1 IFI44L PAG1 GOLGA8B EAF2 FER1L6 CARD10 ZNF608 CYGB GTSE1 MCM5 GLIS3 ROBO2 LCE1E H2AC7 OAS2 PLGLB1 SNCG ACCS CYP39A1 C10orf90 STON2 FAM111B RNF208 PTGER1 FBXO24 CCDC15 E2F8 STMN3 FAM20C KIF14 PRKAG3 FBXL22 NCALD PENK MEST NFE2L3 CCNO PCDHB11 GPLD1 NUP210 MCM7 CLU HSPB3 HACD4 PXT1 KLF9 YJEFN3 NDP ANKRD35 NEURL1B ARHGAP24 C1orf162 LY6K SELENOH GOLGA8A KCNJ8 NAPRT PRSS27 RAB38 ATP6V1B1 CEP55 KCNH1 C11orf96 HGF CTSK ARPP21 PARM1 RAB17 SFRP1 GCNT3 FOXC2 CTSB THBS2 LEPR OVCH2 KIFC1 PYCARD AP1M2 IL18BP SH2B3 HGD ADAMTS13 ASAH1 PALM UTP14C TMEM26 SNURF SIRAL2 KSR1 LTBP1 UBE2T CRMP1 KIF24 H1-2 ERCC6L FNDC5 HTR2B CDC25C KRT33B TBC1D3L ANKDD1B RINL TUBA4A FAM167B WBP2NL CALB2 LCAT VAT1L SLC23A3 LSP1 CGB7 HELZ2 ICOSLG A2M SPON1 PLK4 MT2A ADM TAF9B TTC36 SPC25 RBP1 KCNB1 HMCN1 PLAC8 C9 SLC52A1 TMPO MYBL2 CD248 NRGN EPAS1 HLX CCDC30 COL4A2 ITGA6 NKAIN2 PLEKHA4 DNAJC22 DDO PAPPA NIPAL1 EYA1 GSDMB PELI1 RPTN GLIPR1 RAB11FIP2 CXCL8 HJURP HAUS8 UPK3BL2 RUBCNL IFI27 ABCA8 F3 BEX1 COMMD3-BMI1 PRSS3 RNF39 HPX VIT KPRP DDIT3 PCDHB8 NEURL1 KIF20A NPIPB11 E2F2 CHODL CEND1 RASEF SRCIN1 PJVK H4C15 SFRP4 ATP8B4 MESP1 GPR68 CDKN2B TCF19 EPB41L4B GIPR FAM117A
Column: 11658_2026_867_MOESM3_ESM.xlsx-Sheet1-GeneID

Genes (1216): FSD1 TM7SF2 KISS1 NPAS1 EXPH5 TSPAN7 C8G TBC1D2B FGL2 CDCA5 POC1A TIFA CABCOCO1 KLF4 PSRC1 SPAG5 MSH4 BFSP1 NFIA ANKRD33B TNFAIP3 MDH1B BATF2 EBLN2 PRIM1 ACOT12 CRABP2 OVCA2 NPIPB3 TBC1D3L TIPE1 FAM111B TCF7 SKA3 HACD4 NKAIN2 EPHB6 IL16 SORBS2 SAPCD2 KIF4A CYP39A1 LYPD3 HRK TUBA1C SEMA3F SGK2 OASL PCDHGB1 IL18BP CRISPLD1 MGAT5 NUF2 ESM1 GRHL3 GBX2 PIK3IP1 FAM20C H2AC7 PENK SPMIP6 PRC1 FANCD2 TTYH2 L1CAM MCM10 LSP1 SCG2 CST1 ERC2 LCAT GALNT3 EME1 FBXW10B IRF7 ZNF385D CTSB CCDC28B CSRP3 GLDC GSTT2B INSC PTGER1 RORB RAC2 KCNN4 PABPC3 SLC52A1 ANGPTL6 USP53 PLAC8L1 GSDMD CDKN3 CST2 SHC4 HES4 CLEC2D H2AC13 KCND1 ASPDH RBL1 ISG15 KRT81 DTL ASAP2 ICOSLG CLEC18B H2BC4 NFKBIZ RARB ENPP2 HAUS8 P4HA3 DOK3 M1AP FRMD4B KIF22 LOXL1 ADGRL4 CGB7 DMC1 CORO1A SPC25 LAMC2 NPIPB11 GBP1 MELK ARHGAP11A ARHGAP27 KIF2C CA13 SCARA3 TNFAIP8 PCDHA3 CDC20 CTSK LEP SMC4 RND2 SYTL2 HTR2B RBP1 RAD51 PKN3 KBTBD8 ABCB5 DCHS1 LCNL1 KRT15 RAB42 CDH18 MATK SPC24 BHLHE41 MX1 CCDC85B RGS10 TUBB HELLS TMEM25 C1QTNF3 SAMD10 IZUMO4 KIFC1 TRHDE ITIH5 RRAD F2RL1 RTKN2 GNAI1 COL16A1 LITAF SLC25A10 RBM8A MAMSTR LYL1 ACVRL1 MGP IGFBP5 CDC25C SYT7 TENM2 LAT FAT3 PROSER2 LRRC37A3 MMP11 CFAP96 CALCRL H2BC5 PCSK1N YJEFN3 ASF1B DDO EZH2 NUSAP1 ABCA9 HAUS7 NEIL3 SIRAL2 SLC14A1 TMOD1 EYA1 ABCC3 UBE2C CCDC81 ZNF185 CDK2 LEPR CALB2 NCAPG2 DNM1 TOX2 MN1 CFAP20DC HASPIN EPHA4 KRT17 TTC36 LTK MAP2K6 TGM5 C1QTNF5 SELENOP ZNF383 CD68 TPX2 NLGN1 HSD11B1 HMGN5 OXER1 CREB5 PJVK C10orf90 TNFRSF10D CHRNA1 LAT2 BCAS1 FGF5 H4C15 MYO15B PNPLA7 COL4A1 IQGAP3 SLC22A23 IRAG1 STAP2 CRISPLD2 MCM7 GPR135 TM4SF20 AURKA RSPO2 KNL1 NDC80 PDGFD CD22 C1QTNF2 PEG3 DOCK3 ITGA11 GINS2 OXCT2 HCAR1 MTFR2 GPR85 H3C10 STC1 AXL RNFT2 LYPD1 SCHIP1 SDSL TAF9B B3GALT2 CBLN2 H2AC15 KLK14 RPSA2 COL5A3 MCM5 H1-4 BRSK2 OLFML2A CPE PTGS1 TOR4A CPB1 ARMC9 SFRP1 UBE2T H2AC18 DIRAS2 HMCN1 CYP2D7 RNF39 HSPB3 FOSL1 ICAM1 SFXN2 IL12A ATF3 PIMREG C11orf87 PCDHB11 ECM2 CERS1 HMGA1 VIT E2F2 KSR1 IL6 SRCIN1 PTPRQ ABCA1 CENPM PCDHGB3 DRAM1 CENPA ACER2 WFDC1 MEX3A KIF14 PKP1 NPTXR PSMC3IP FLACC1 NCAPG BEGAIN CNTNAP2 SALL2 SNAI1 CDCA8 PODN FRAT1 AVIL STON2 ARHGAP20 PANX2 CDT1 TGFB2 INHBA CRYAB ATP1B1 ORC1 FCHO1 KCNJ6 GPR3 ADM PRSS23 FRMD5 TIMP4 CDKN2B HERC6 DPYSL4 RGS11 DDIAS LRRC8C LMCD1 NMNAT2 SOX8 SNCG OMG SNORC KCNIP2 BMP2 PIP5KL1 ELN KIF1A ASB16 MCM4 FAM117A LENG8 NT5C PRSS53 TMCC3 SELENOH CHAF1B IFITM1 RSPH9 CCL2 KLHL41 LIPT2 HPX CTSH COMMD3-BMI1 PRPH2 GOLGA6L10 COL11A1 LRRC15 C5orf46 NFE2L3 ACHE MXRA5 CCDC148 IGFBP2 CRIP1 CHAD TOP2A ARPP21 ADAM8 APLN ASB5 CENPW DDX60 FBXO24 MME ANKRD35 GPRC5C ARMS2 GIPR SLC45A2 GARIN1A E2F8 SHCBP1 CEP55 ASPNAT ADAMTS14 PMP22 FAM162B OLFM2 GPSM3 RAP1GAP CENPF RRM2 CCND2 FPR1 TMEM26 ITGA10 CKAP2L C9 ZCWPW1 SULF2 DEPDC1 SEC31B HS6ST2 PDE1C MOXD1 PRDM16 TNXB CD274 OAS3 TNNC1 OLFML2B ATP6V0D2 SLC4A11 KRTAP2-1 PPIL6 ANPEP HPSE SCG5 CPA4 TNFSF15 PAG1 GRIK4 OSBPL6 HAS2 POU3F3 JAG2 UHRF1 ACOT11 WDR76 SHC2 CLU OMP CCNE2 EPSTI1 RGS16 PXT1 SMIM43 EAF2 SHISA2 KIF20B PKMYT1 MX2 SLC16A12 TMEM178B IFI30 CCDC154 KIF20A ADAMTS7 PCDHB16 TAS2R4 NRAS SIGLEC15 CSTA PSMB9 FOXL2 OLFML1 ALDH1A1 ACCS KIF18B TMEM151A LPAR3 LCTL ATP6V1B1 OR1F1 SERF1B NEURL1 UPK3BL2 SPATA13 TOMM22 CCDC146 OAS2 SCART1 SNCB CENPH SEMA6C CCL26 TMC1 LTF PTGER4 MEDAG LONRF3 FBXL22 MMP16 GDF15 PCDHA6 CHURC1-FNTB RGL3 LPAR6 NAPSA UTP14C ATF7-NPFF DNHD1 PNCK NIPAL1 TK1 HSPA2 SLC25A27 ADAMTS15 C12orf56 H4C8 CMPK2 NPIPB15 ZNF177 TTK MAP2 SSTR1 TRIM9 S100A4 TBXA2R SLC4A3 CCNB2 TNS3 MCOLN3 COL12A1 APOD ASPM TAS2R5 CDCA3 ADGRD1 KRTAP4-7 PKD1L2 TNFSF12-TNFSF13 ERMN PTN CRACR2B C2orf66 AGT LAPTM5 FGFBP3 ACAT2 KCNK15 SLC30A3 NT5E JAKMIP3 HHIP GPR35 EXO1 MATN2 OVGP1 CDHR1 BRME1 GALNT12 TNFRSF18 SLC22A14 DOK2 URGCP-MRPS24 WNT16 CD248 CXCL12 APCDD1L IFIT1 CCRL2 PLGLB1 DAPK1 TUBA4A STMN3 CCNB1 GOLGA8Q F2RL2 XCR1 MKI67 SLC16A4 PPP1R14C PLEK2 LOXL3 TUBB3 HSD17B6 NGFR DEPDC1B DDIT3 CCNA2 PIEZO2 H4C2 TIMP1 LONRF2 VAT1L HSF4 NOTCH2NLC EXOC3L2 ZDHHC2 ATP5MF-PTCD1 ELOVL2 C2 VGF C1QTNF7 GRIN2D ALPL PCDHB8 DLGAP5 UNC5C PTGS2 RINL BCO2 H2BC17 TACC3 CLCA2 LTBP1 GPR137C PTGER3 GPX3 MYO1D IFIT3 PTGIR KRT16 HOXD8 KIF24 NPHP1 UNC5D PDZD4 FAM167B BACH2 LSR TAC1 EGR2 RAB11FIP2 KPRP MICALL2 KCNC3 ACTA2 SLC7A14 PTGER2 TUBA1B SPACDR P2RX7 HSD17B2 DRP2 TRIM14 SLC23A3 ACAN TMEM86B PDE7B NIBAN3 AK4 STON1 H4C5 ATP2A1 ADRA2A SNURF C5AR2 JCHAIN SH2B3 MT1X MT1E GDF1 SLC24A3 GABRB1 F3 POLA2 CEMP1 THBS2 KCNE4 MUC20 RARRES2 CCDC85A CCN4 TRABD2A GPLD1 RSPO3 ETV4 PRR5L DMTN OCIAD2 CFAP69 AP3B2 MRAP2 EDARADD NUDT1 CDCA7 PCDHB2 FGF7 BUB1B H2BC7 DNAJC22 ARRDC4 ETV1 POLQ CIT TRIP13 LRATD2 SPATA9 RTL9 SMAD9 COL15A1 GOLGA8A RACGAP1 KCNJ8 SLC9B1 ZNF432 APOBEC3B LY6G5C TICRR BCL2A1 DBF4 PODXL PDE4C PLXNC1 PLEKHA7 FNDC5 DOCK2 KCNH1 CXCL8 RNF208 CLSPN NEURL1B IDNK CALML6 CYP2B6 KRTAP20-2 BLID MYBL2 RSAD2 PLK4 NEK2 SAMHD1 ID1 PTP4A1 RFC3 L3MBTL1 SAXO2 IFI44 SEMA3A ASAH1 FAM89A ANKDD1B ACP7 FKBP5 PCLAF CCN5 POPDC2 CCDC30 FER1L6 TJP2 CELF6 NRK IFRD1 AGAP5 TFPI2 IFI6 NRGN SH3BP1 PELI1 MYRIP CDH10 KIF18A PRELID2 THBD SLC29A2 H4C9 CRMP1 MAP3K7CL RAB17 TM4SF1 CORIN MSC ATP6V1G2 ANXA2R TNFAIP6 GRID1 ACE PLCG2 AURKB C2orf69 RPTN SMAD6 NRIP3 ABCA6 ZSCAN16 PDE1A KRT33B HSPB6 FTCD SOX15 EVI2B CENPE HOGA1 KRTAP3-2 RNASEH2A RASEF LY6K TRAPPC6A FAM20A RUBCNL PRSS3 TTC39A SLC22A1 GLIPR1 COL4A2 LNP1 HTR1F CCNO PBK POSTN LRGUK SMCO3 PCSK9 GRIA1 B3GALT4 BTBD19 MT1M MESP1 HTR2A GLIS3 IGF2BP3 SEMA3B KCNB1 GPRC5A TROAP USP18 PARP9 COMP CLDN4 BMAL2 STON1-GTF2A1L BORA C1orf54 ADCY7 PGGHG ICAM2 SPINT2 UCN PIP KLF9 DGKG SCARA5 PSMB8 CNFN ARHGAP24 PCDHGA4 KRT34 PLAT DENND2A CDC42EP4 NGEF ATAD5 AEBP1 GABRE H2BC8 ADGRG1 TRIM66 KCNMB4 SAMD11 MROH9 PRRG4 SKA1 FAM227A AMY2B CCDC183 CDC6 GPAT3 PTTG1 KIF11 CDCA2 ANKRD1 ZNF730 MCTP1 KLHL13 GUCA1B THEMIS HEYL GTSE1 PLAC8 WBP2NL METTL27 ERFE MYL11 RAD54L RETREG1 TCF19 CYP27B1 MEIS1 PILRB RAD51AP1 RPL39L MT2A TMEM221 TMEM100 SLFN11 LYZ PARD3B SMKR1 PCOLCE2 ITGA6 SHISA9 COLQ SAMD9 IGSF10 LPAR2 LCE1F PTGIS FAM81A HNRNPA1L3 DTX3L SLC40A1 CARD10 CFAP126 CD36 STARD5 ADAMTS13 BLM KLHL24 NRM PROCR PLXNA4 CLIC3 LGMN C11orf96 CEND1 CEP128 IFI44L PPP1R14A ABCA8 NIPAL2 HLX GOLGA8B DUSP15 OVCH1 PEAR1 NCAPH RIBC2 NDRG4 NACAD EFEMP1 TRIM63 PRR22 MARCKSL1 THRB PLXDC1 RAB38 CHRNA9 NREP EPAS1 LMNB1 GCNT3 GSDMB CDH26 POLE2 NUP210 TES CSDC2 H1-2 ROBO2 SVEP1 CFAP44 RAPGEF5 HES1 LZTS1 ERCC6L MMP12 KNTC1 FCGR2A CHRNA10 IL21R DCDC2 MEIOC GINS1 COL8A1 PRR11 C1QTNF6 BIRC5 IFI27 NPIPA7 FBXO36 IL15RA JAM2 LCE1E FAAH CDH3 ZNF608 AKR1C1 SLX1A PLXDC2 GPR68 MUC12 HMMR KRT19 PDE3A GJB2 TMPO ZNF22 ESPL1 PRKAG3 HGF ASIC3 H2BC18 AS3MT CH25H TMT1B FOXC2 MYH11 MYL5 FANCI SULT4A1 FAP CYGB CNTN3 GPC3 PRSS27 DERPC PCDH7 FGF14 ATP8B4 NCALD EFHD2 LY6G5B XRCC2 WHRN SCN3B EPB41L4B KLF15 TENT5B DLX2 KCNQ3 N4BP2L1 SLC16A14 C1orf162 ZWINT CENPU PTGDS UNC13A GOLGA8O STXBP6 THNSL2 DPP4 LPXN FRZB PXMP2 STMN2 MYOM2 PTPRN LRRTM2 CATSPER1 SPON1 NRCAM ADCY8 CDKN2C EGR3 PALM FXYD1 RMI2 UCP2 AMT HELZ2 KRTAP21-2 FOXM1 OVCH2 TNFRSF1B PTCHD4 KAZALD1 TBX19 ZDHHC11 FBXO43 GDF5 ATP8A2 SGO1 KRT32 HGD ELMO1 SERPINF2 FBXO32 CRHBP SLC7A11 FANCA CTNND2 TXK FNDC1 PALD1 MMP10 OR10A6 PLAU SACK1D LIME1 TPD52L1 PYCARD TMEM179 GAL BIVM-ERCC5 DUOXA1 FAIM2 PARM1 PSCA IFI35 CORO2B NAPRT SLC7A5 GLS ARL17B NPIPB4 IRS2 VCAM1 KLHL38 GDF6 BDKRB1 KLKB1 DEPP1 PHF19 CCNF ARHGEF39 FES FGF11 PLEKHA4 BUB1 PLEKHH2 MND1 POLR2J2 KRT14 HJURP A2M GASK1B LRRN3 CHODL TFAP2A ENTPD3 PAPPA MYLIP PRRT1 LMNTD1 KCNJ12 RIN1 GPR39 KIF15 SPIN4 IL17RE MEST ASPA SLC25A34 NOS3 EFCAB13 GAD1 GRIN3B ABCA13 P2RY2 SSC4D AKAP6 IFIH1 BEX1 ESCO2 PHKG1 TSPAN11 ANGPTL1 BST2 JAG1 SYNJ2BP-COX16 EFHD1 CLEC3B TC2N PPY NDP GINS4 H2BC12L EBP CYP2J2 CAPN3 CDC45 NAGS NTRK3 PLK1 CRYBG1 BARD1 STMN1 LTB4R AP1M2 NPIPB2 ZNF724 ANLN ADIRF LRRC66 SFRP4 NTN1 SIK1 VPREB3 DNAJC12 GPD1 TMEM37 FBXL16 OAS1 LDB2 TMEM236 CDK1 TVP23C-CDRT4 RASA4 CCDC15 RNF112 PORCN
Column: 11658_2026_867_MOESM3_ESM.xlsx-Sheet1-GeneName

Genes (1227): PCK2 STMN2 SMIM43 KLHL41 RFC3 SUV39H1 ACCS CHAF1B TPD52L1 AK4 CENPU ALPL HRK CATSPERE CLEC2D ADAMTS13 TICRR ACP5 C1orf54 USP18 LOC102724428 PTPRN PKP3 GALNT12 NOL12 ANKRD35 CDHR1 OXER1 HES1 RASSF3 SAMD11 MCF2 BCL2 PCDHB7 MGAT5 ICAM2 PCOLCE2 FAM167B TMOD1 TMEM37 CFHR1 NCAPH INTU DOK2 HDDC3 PCSK9 UCN NPTXR ABCF2-H2BK1 EFCAB13 KLK14 RAC2 ADAMTS7 PELI1 C2 KISS1 FANCI XKR6 VCAM1 SPIN4 GPR85 NCAPG2 ABCB5 ARHGAP33 TNS3 KRTAP4-7 PMEPA1 RUBCNL COL8A1 FRZB DUSP26 SCG2 B3GALT4 MUC12 RTL9 HLA-DPA1 ANKRD65 IRS2 SHCBP1 KIF2C H2BC4 JSRP1 H3C10 GOLGA8A INSC PIEZO2 JHY MYEOV C10orf90 KCNIP2 PCDHB8 MND1 UPK3BL2 INHBA GLS ALPK3 ETV4 NUF2 KLHDC9 AXL PDE7B MEDAG EPSTI1 NIBAN3 CNNM1 CD274 KLHL24 UBE2T PHF19 EPAS1 IVNS1ABP N4BP2L1 SCARA3 IFNE RAP1GAP KCNJ6 SLC38A5 ADIRF PORCN FNDC5 PLK4 PCDHA13 THBS2 FOXM1 C9 RNF208 PGM2L1 EPB41L4B ID1 DLG2 H4C9 PRC1 LMNA DNAJC22 FBXL22 SOCS3 P2RX7 DTL HYPK GDF5 POSTN SHISA2 CALB2 PODN TNFSF15 NEK2 SEMA3A OAS2 ASPA KLF15 PPP1R14C XCR1 GPR135 NDRG4 SLFN11 LEP SPON1 DHRS4L2 SERHL2 KLHL13 FES NDRG2 SLC25A34 SELENOH CCDC81 HSPA2 APLN NRM ACVRL1 LRP1B LONRF3 MEST LSR RIBC2 MYO1D TMEM237 SLC15A2 ARHGAP27 RAPGEF3 LCNL1 BHLHE41 NLGN1 NGFR GJB2 NFKBIZ RAB38 FAP KCNK15 ANPEP GPR35 PILRB TBX19 PYCARD PDE1A TBX4 FSD1 KIF1A KBTBD8 SYNPO2 OLFML2B ARPP21 CNTD1 SNURF IGFBP6 ABTB3 HPX PLXDC2 TNFSF12-TNFSF13 SIK1 SLX1A SLC7A11 ISG15 TUBB4B BIRC5 CCDC8 GPSM3 IFIT1 SCHIP1 EFEMP1 ABCA8 EPHA4 S100A16 PCDHA6 NRIP3 SELENOP STON1 DLX3 ADCY7 KRTAP2-4 MAP2 PCDHGA4 ADM DUSP15 NEURL1B KRTAP21-2 TAS2R4 PAPPA ASF1B GDF15 AQP11 IDNK MYRIP CTSH LMNTD1 FAM117A ARRDC4 SORBS2 METTL27 EBP LYZ NKAIN2 GRIK4 ASB5 TROAP IFIH1 EMP3 RGS18 GPC3 AGAP5 FGL2 NTN1 LRATD2 EME1 ANKRD33B COL21A1 CDC25C CDCA5 MVK MRAP2 SDC2 ATP2A1 DYNLRB2 C11orf87 LIME1 CRIP1 ABCA5 CCND2 BEX1 TFPI2 OPCML CMTM4 MXI1 IRF7 GUCA1B PGGHG PCSK1N KCNN4 MX2 ESM1 CENPF KRT34 IL17D GOLGA6L10 C1orf198 RNASEH2A ELMO1 SLC35G5 EGR2 SPEGNB COMP HASPIN LHFPL1 RARB TOMM22 TMEM25 FAM111B HJURP CACNB2 KNL1 POLQ PLK1 CBLN2 PRSS27 KRTAP2-3 SELENBP1 CNTN3 SDSL KIF22 CENPI FLACC1 SALL2 CDC6 ATP8A2 PIANP TUBB RAB11FIP2 CDKN3 GINS4 CHST7 EVI2A FAT3 LCAT KRT16 EFHD2 CCDC15 MXRA5 ABCA9 ANGPTL1 PJVK PLEKHN1 ATP6V0D2 PTCHD4 CLSPN GRIA1 TRABD2A GINS1 SMCO3 WWC1 FNBP1L CFAP126 SFRP1 EGR3 LOXL1 A2M COL11A1 KIF4A DEPP1 F3 PTPN22 CNFN EYA1 EPHB6 MAPKAPK3 NUSAP1 MME RSPO3 EDARADD L1CAM CSRNP3 SYT7 IFRD1 FAM20A SH3TC2 CRYAB ZNF608 CRYBG1 FGF22 SMAD6 P4HA3 EZH2 SKA3 KIF11 LAMP5 SKA1 H2AC7 CCN5 DLX1 ARMC9 CCNB1 P2RY6 CLEC3B NPIPB12 HSPB3 GBP5 AKR1C1 FANCA CD36 CCDC183 STON2 C2orf66 TGM5 TIMP1 NIPAL2 IFI44 HACD4 ACHE CDC45 WIF1 FER1L6 ECM2 TJP2 SLC45A2 RPL39L OMG LYPD3 MT1A CFAP96 RASA4 SNCG HAUS8 TMTC4 CSGALNACT1 HNRNPD H4C5 H2BC12L CNKSR2 SLC6A16 DMTN MCM7 PIP5KL1 FAM131C AKR1C2 PHOSPHO2 RFC2 KIF18A TRIP13 WDR54 PKP1 IQGAP3 RNF31 LTB4R TBC1D2B SNCB RGS11 CDC20 TM7SF2 SSTR1 RTN1 ADGRG1 STARD5 PHKG1 ELOVL2 ACAT2 IFI44L CCRL2 WHRN PRIM1 IL16 MERTK GPX3 LAPTM5 NAALADL1 HGF AVIL BMP2 HELLS IFI27 CD248 KIF15 ADAMTS15 GCNT4 PLEKHA7 C1QTNF2 LCE1F KAZALD1 TUBB3 CHAD HNMT PCDH7 PDE4C CNBD2 CCL2 COL15A1 DGKG SH3BGRL2 SLC7A5 LZTS1 DPP4 OLFML2A FAIM2 PRR5L SAMD9 NPIPA7 RNF112 STIMATE-MUSTN1 CENPM PLXDC1 NOTCH2NLC THRB KANK3 SVEP1 TENM2 PTGER2 LDLRAD2 SLC6A13 KIFC1 ATP6V1B1 CDC42EP4 GOLGA8O ROM1 CFAP44 SYT16 LRRC39 CST2 CDCA8 HSPB6 STC1 TMEM151A SLC25A35 CRISPLD2 SPACDR ENTPD3 ZWINT CISH MEIOC CARD10 TUBA1B OCLN CSRP1 GSDMB GABRB1 CENPW TMEM178B CIMAP1C MT2A CLU PLXNA4 HOGA1 H2AC8 SEPTIN4 ADCY8 DDIAS OVCH1 KCNB1 HMGA1 MYH11 SLC24A3 GPRC5C SNX16 RNF217 NREP ZNF699 TNFSF4 LRGUK KLF9 LY6K IFI30 DEFA5 LRRC45 HMCN1 ITPRIPL1 RACGAP1 ZNF285 MCOLN3 GINS2 PYGL DAPK1 MSC CFAP57 DMC1 UQCC3 CHODL MSH4 AKAP6 TTYH2 PLXNC1 PTGS2 MCTP1 PNCK SIRAL2 RAB37 HSD17B2 DDX60 CD7 SLAMF9 NPAS1 UHRF1 ABCA1 HSD11B1 ZNF432 FRMD4B IGF2BP3 TRIM73 MB21D2 PRR11 FGF5 H2AC13 SLC4A11 KRTAP7-1 KRT15 PRSS53 EXPH5 HMMR GARIN1A FCGR2A MT1M CYP39A1 KPRP CCDC30 ACAN CAPN3 MCM5 PCDHB16 SYCP2 DRAP1 NPIPB11 RASL11A UBE2C PLGLB2 FTCD SEMA3B CDCA3 FXYD5 CCNO SERPINF2 ANKAR DENND2A CCDC28B MUC20 ATP6V1G2 DEPDC1B CORO1A CKAP2L FBXL16 IL6 CCNA2 TMC1 RDH5 NT5C IL18BP SLC7A14 KLHL3 ANKRD1 CATSPER1 CENPA MYBL2 ZNF385D CERS1 ESCO2 SCN3B ANLN SLC39A2 PMP22 TNFAIP8 URGCP-MRPS24 CCDC154 IL15RA DRAM1 M1AP RAPGEF5 HTR2B PPP1R14A MYO15B ATRNL1 RAB3D CDKN2C NDUFC2-KCTD14 TMEM236 GRIN2D TMCC3 EPHB2 ADGRD1 FOXC2 C12orf56 TOX2 F2RL2 MECOM PTGDS TIMP4 AMY2B TOR4A NCALD FPGT-TNNI3K C1QTNF7 WFDC1 LCTL DOCK3 GRIN3B PTGER4 GAL3ST4 LITAF STXBP6 DUS4L-BCAP29 FAM81A TMEFF1 RETREG1 ASAH1 CLHC1 KRTAP3-2 APOBEC3B C11orf96 GTSE1 NDC80 ELN TOP2A CIT SLC22A23 SYTL2 RNF180 GAD1 HAUS7 OASL CLCA2 PARD3B E2F2 OLFML1 ITPKA RPTN PROSER2 CHURC1-FNTB BRME1 KCNS2 IZUMO4 CRACR2B HERC6 KLKB1 SPAG5 PTGIS BTBD19 LYST RAD54L CYGB CCNF TNFRSF10D JAKMIP3 RASEF PRSS23 SLC22A15 HLX LY6G5B PSMC3IP CDCA2 TUBA4A DNHD1 BDKRB1 TDRKH CEBPD THBD MCM10 H2BC5 GAL3ST2 SHC2 KRT14 CEBPB SOX15 TRIM9 BLM LEPROT ZNF383 KSR1 CDT1 ASIC3 GABRR2 H2BC18 CENPH PRRT1 KCNQ3 HTR1F SPC24 KLF4 TRIM6 SPINT2 CSRP3 LOXL3 L3MBTL1 PCLAF AEBP1 RRM2 GLIS3 CDKN1C ICOSLG OAS1 CEMP1 CCL26 CDKN2B CREG1 CNTNAP2 FAM20C IGFLR1 NOS3 TVP23C-CDRT4 PDE1C CHRNA1 CEP55 CRHBP LYPD1 PRSS3 GIPR CNTN4 ENPP2 RXFP1 TES GAS1 SEMA3F WNT16 SLC19A2 PKN3 SFRP4 H4C8 NAPSA HSF4 KRT81 KRT19 HSD17B6 ZDHHC11 SH3BP1 CFAP20DC PSRC1 PTGIR PENK SRRM3 BCAS1 UCP2 FKBP5 KRT33B PLEK2 BLID NRK TK1 MYLIP TNXB TRIM66 SMAD9 SLC5A2 CTSB HTR2A ESPL1 CPE SLC40A1 COL5A3 PDZD4 FPR1 ACOT11 GBX2 SPC25 H1-4 PTPRQ HES4 FAM89A STX1A MPZ FAAH NRG2 ACTA2 ADAM8 SEC31B KCNMB4 NAGS EVI2B CRABP2 IL15 TMEM217 CSDC2 PCDHA1 POLE2 UNC5D TGFB2 HGD DLGAP5 GARIN1B LCE1E POLR2J2 LRRC15 ZSCAN16 BUB1B LRRN3 TMEM179 SHC4 SGO1 PSMB9 ACP7 BRSK2 CORO2B TUBA1C CLDN4 PTGS1 SCARA5 MMP10 LPAR6 FZD4 EFHD1 PAG1 C8G LGMN LDB2 CORIN STAP2 IRAG1 PARD6G MAP3K7CL OLFM2 TAC1 C5AR2 PDE3A CKS1B IGSF10 PRELID2 CEP95 MITF TEDC1 TMSB10 LRRN1 SPATA9 CAPG CNGA1 CSF2RA PKD1L2 IL1R1 NIPAL1 ERBB3 ERMN MROH9 TSPAN11 SHANK1 FGF7 COL4A1 MX1 CDK1 PLEKHA4 STMN3 BUB1 SEMA3E FANCD2 NICN1 ABHD14A-ACY1 DPF3 RAET1G MESP1 HDAC9 OVCH2 GLDC ZNF185 ORC1 SOX8 AGT BCO2 NUP210 LRRC8C TRPV1 ABCA6 TNFAIP6 CKM VIT LEPR IL12A TM4SF1 LTBP1 PNPLA7 SHISA9 PLAT STMN1 LAYN PRPH2 FCHO1 ASPNAT FCRLA GMNC ANK3 CD68 C1QTNF5 CCDC148 TM4SF20 CASKIN1 CEND1 SPINT1 ZDBF2 CABP1 IL17RE ITGA11 GPR39 SMIM47 CHTF18 CPA4 CFAP69 HHIP ICAM1 H2BC8 RIN1 MAB21L3 ACTC1 FBL IGFBP5 REM1 RAB40A OIP5 CCDC85A SLC16A4 THEMIS ZNF593OS PDGFD LMNB1 DNM1 MAP2K6 POU3F3 ASPM FBXO43 TEN1 AUNIP BATF2 KLC3 ASRGL1 BMP6 C17orf114 POC1A USP53 FMO4 JAG2 GALNT3 PEAR1 AHRR CCDC14 ARHGAP20 CD22 F2RL1 ERCC6L TMEM191C NCAPG PTTG1 TFR2 PIMREG HEYL LMCD1 GASK1B PTGER3 LPAR3 ACOT12 RAPSN SNAI1 CH25H EXO1 MMP12 TNFAIP3 MN1 CFAP70 ACE TMEM121 CDH18 SIRPB1 TSPAN7 ADAMTS14 NUDT1 SAXO2 FOSL1 IFIT3 IL21R SAMHD1 PLAC8 REEP2 OCIAD2 PANX2 COL12A1 PLEKHH2 CRMP1 LAMC2 ABCC3 KCND1 AURKB PARM1 SLC52A1 SLC25A27 DPYSL4 KIF14 NACAD CREB5 TNNC1 FNDC1 KRTAP2-1 TCF7 HCAR1 CHRNA9 CTSK SCART1 NPIPB15 SFR1 TRIM7 GOLGA8B MAB21L2 LNP1 FOXD4 FOXC1 ATP8B4 KCTD14 EXOC3L2 OVGP1 HPSE DRP2 ASAP2 IGFBP2 SCG5 KIF18B ITIH5 PPM1L TXK TBXA2R NRGN ZNF667 GPR68 LACC1 FOXL2 MKI67 PSMB8 MARCKSL1 PBK RORB HMGN2 PCDHB11 FXYD1 JAG1 P2RY2 PHGDH LRRC66 GLIPR1L2 ATP1B1 PIK3IP1 C20orf144 PTGER1 MATN2 CLIC3 LAT RINL TTC39A ABCA12 DEPDC1 BFSP1 TRIM14 ADAP1 TRHDE DERPC CTNND2 SLCO1C1 TACC3 KLHL38 NGEF FOXA1 CDH26 PPM1K KLRG1 APOD RSAD2 LTF LPXN KCNH1 SLC23A3 CXCL12 MT1X C2orf69 ABCA13 RRAD SLC14A1 DCHS1 ITM2B PLAU COL16A1 RPS6KL1 E2F8 GABRE PLGLB1 FGF14 LRRC51 GPAT3 TENT5B VAT1L ITGA10 SAPCD2 ZNF724 GNA14 CCNB2 OAS3 AKR1B10 PCDHA10 PROCR DDO NEURL1 HAS2 TIPE1 CST1 KCNE4 NRCAM H1-2 CDCA7 NEIL3 MT1E RAB42 JAM2 H2AC6 FAM227A CATSPER2 VGF CCDC146 TBC1D3L GNAI1 SPATA13 DNAJC12 CDH10 GPRC5A PKMYT1 BCL2A1 RND2 RMI2 TTK LHX8 TRIM63 DUOX2 KIF20A SLC16A12 CCN4 SACK1D TAF9B SPMIP1 TNFRSF1B FBXO32 TCF19 LRRC37A3 MOXD1 PODXL CDH3 ACER2
Column: 11658_2026_867_MOESM4_ESM.xlsx-Sheet1-GeneID

Paper: PMC12903609 (part 2 of 3)
